Paper: PMC7542097
Source: Rummagene, which extracts columns of genes from supplementary tables. Genes are given as human symbols even where the study used another organism, and not in the table's order.

Column: Table_1.XLSX-Sheet1-Unnamed_5
Caption: Several lists including metabolites (PubChem CID) and candidate genes (Bovine Entrez gene IDs) in **Supplementary Table S1**  Click here for additional data file
Genes (77): BLTP3B, AP1M1, FAM149A, CREB1, TRUB1, GNG2, PXK, TNNC2, HACE1, ANK3, PIP4K2A, ZSWIM6, PPP3CA, SLC37A1, RPL11, TEAD4, C1D, CACNG5, MAP3K4, RAP1GAP2, ZNF366, CTNNA2, SUV39H2, SH3BP2, CDH2, TULP4, NMUR2, GLRB, PAX3, YIPF5, SORCS1, GALR1, BRINP1, NT5DC4, STK24, EDIL3, NUFIP1, SYNGR1, PCSK6, KIAA1217, SMAP2, NABP2, CAMK2D, KCNIP4, TYW3, VWA8, XXYLT1, GBE1, FAM107B, EBF3, CACNA1A, SPIDR, TMUB2, WNT9A, TNFSF11, SEC23A, FKBP5, IGF2R, TMBIM6, CSNK1A1, PIK3CB, PIF1, NCALD, CCDC93, MILR1, PKNOX2, PLEKHG3, IMPG2, LRFN5, TMPRSS15, SMARCC1, MGAT1, GFRA1, REV1, ALDH3B2, PITPNA, CYFIP1

Column: Table_1.XLSX-Sheet1-Unnamed_6
Caption: Several lists including metabolites (PubChem CID) and candidate genes (Bovine Entrez gene IDs) in **Supplementary Table S1**  Click here for additional data file
Genes (60): FEZ1, DGKH, INSIG2, SLC43A2, DCLRE1C, AGPAT4, UNC93B1, PDGFC, PTCD2, FAM43A, ZFP62, SENP7, SLC15A1, ARHGEF37, TNIP2, PAXBP1, TAB1, SLC22A1, GRHL2, TMEM181, GEMIN2, ATRNL1, ZNF516, CACNG4, TUBGCP5, RNF41, H3-5, ARMC12, RTRAF, FMNL3, FAM216B, CHODL, POLG2, CCDC172, CKAP2L, ATXN7L3, RPP14, PDE10A, FAIM, CYP4V2, CRYZ, GPALPP1, RBPMS2, KCTD16, IER2, DNAAF10, COL9A2, OR1G1, ID3, CSPG5, SNRPA1, ACTR6, ACOT8, PRSS38, TULP3, FAM32A, PDE9A, SPTB, METTL21A, ARMC3

Column: Table_1.XLSX-Sheet1-Unnamed_7
Caption: Several lists including metabolites (PubChem CID) and candidate genes (Bovine Entrez gene IDs) in **Supplementary Table S1**  Click here for additional data file
Genes (49): E2F2, SMARCC2, LSG1, CLPS, SCARF1, PRPF40B, KLKB1, ZMPSTE24, SNAP47, MRPS27, CCNYL1, ZSWIM3, MGAT3, CACNG1, ABHD6, PRKDC, SLC22A2, OAZ2, ELP6, SCYL2, TBX3, ALDH3B1, MSRB2, SPATA22, GTF2F2, RHNO1, CIB3, MEIG1, BTNL9, EI24, FAM193A, TRAPPC6B, PNLIPRP3, DYNLT1, CHURC1, TRMT10C, IL1A, UBTF, STX10, CEP70, SYNJ1, PPARGC1B, NID2, DOCK9, AKAP11, WDR4, VMA22, PRKN, DDX5

Column: Table_1.XLSX-Sheet1-Unnamed_8
Caption: Several lists including metabolites (PubChem CID) and candidate genes (Bovine Entrez gene IDs) in **Supplementary Table S1**  Click here for additional data file
Genes (41): SLC4A1, ZNF609, PNN, OLAH, JMJD4, ASPA, IL1B, UBE2V2, SCAP, DNASE1L3, MYL6, F11, HELZ, CFAP298, HSH2D, RNF4, TRIM7, GPX2, PTF1A, FZD5, FAM186B, MIEF1, ASAP3, ZSWIM1, RILP, LHFPL5, FOXM1, NACC1, NDUFS8, SYTL3, TBX5, PDE6A, STT3A, TMCO2, CEP95, IMP4, KCTD4, PCNP, NDUFV3, SLC22A3, PNLIP

Column: Table_1.XLSX-Sheet1-Unnamed_9
Caption: Several lists including metabolites (PubChem CID) and candidate genes (Bovine Entrez gene IDs) in **Supplementary Table S1**  Click here for additional data file
Genes (32): MYL6B, TRIP4, TCEA3, PTPN18, PKNOX1, RUNDC3A, IL37, FLNB, SPATA25, ATF4, EZR, TRPV3, PTPN23, PLG, EVA1C, TEX52, RAB8A, ACBD7, TCIRG1, SRPK1, PLEKHM3, MTNR1A, RAB15, SMURF2, ZBTB11, PRPF8, TRMT1, RLF, OTUD1, TPT1, MCRS1, CHEK1

Column: Table_1.XLSX-Sheet1-Unnamed_10
Caption: Several lists including metabolites (PubChem CID) and candidate genes (Bovine Entrez gene IDs) in **Supplementary Table S1**  Click here for additional data file
Genes (21): FNTB, NEURL2, RPP38, TRPV1, KCNH3, CHKA, NRIP2, TPM4, URB1, IL36G, TLCD2, SLC25A39, CRYGD, LYL1, KPNA2, FAT1, RPS19BP1, ZNF436, ESYT1, SLC26A8, ACRV1

Column: Table_1.XLSX-Sheet1-Unnamed_11
Caption: Several lists including metabolites (PubChem CID) and candidate genes (Bovine Entrez gene IDs) in **Supplementary Table S1**  Click here for additional data file
Genes (17): IL36A, CTSA, CACNA1I, BPTF, MAX, KMT5B, ZC3H10, NMT2, CRYGC, GRN, HNRNPR, NFIX, MAPK14, SPATS2, KLHL18, OR10H1, ITFG2

Column: Table_1.XLSX-Sheet1-Unnamed_12
Caption: Several lists including metabolites (PubChem CID) and candidate genes (Bovine Entrez gene IDs) in **Supplementary Table S1**  Click here for additional data file
Genes (12): FAM171A2, PLTP, KIF9, IL36B, CRYGB, FKBP4, PATE2, FAM171A1, WDR81, ENTHD1, PA2G4, DNAJC22

Column: Table_1.XLSX-Sheet1-Unnamed_13
Caption: Several lists including metabolites (PubChem CID) and candidate genes (Bovine Entrez gene IDs) in **Supplementary Table S1**  Click here for additional data file
Genes (8): ERBB3, C1QL4, ITGA2B, PPP6R3, IL36RN, PCIF1, SERPINF2, DDX11

Column: Table_1.XLSX-Sheet1-Unnamed_14
Caption: Several lists including metabolites (PubChem CID) and candidate genes (Bovine Entrez gene IDs) in **Supplementary Table S1**  Click here for additional data file
Genes (8): GAL, RPS26, WASHC1, TROAP, GPATCH8, SERPINF1, ZNF335, IL38

Column: Table_1.XLSX-Sheet1-Unnamed_15
Caption: Several lists including metabolites (PubChem CID) and candidate genes (Bovine Entrez gene IDs) in **Supplementary Table S1**  Click here for additional data file
Genes (7): MMP9, SMYD4, IL1RN, IQSEC3, FZD2, PRPH, IKZF4
